Source: Rummagene, which extracts columns of genes from supplementary tables. Genes are given as human symbols even where the study used another organism, and not in the table's order.

Genes (11): ATXN1 EBF1 ENSA FTO GRAMD2B GSDMB LY86 LYPLAL1 RREB1 TRIB2 UBE2E2
Column: v1.xml-Table_1-Locus2

Paper: PMC5451114
